Source: Rummagene, which extracts columns of genes from supplementary tables. Genes are given as human symbols even where the study used another organism, and not in the table's order.

Genes (6): APC, BRAF, FAT4, KRAS, SMAD4, TP53
Column: pone.0090459.s009.docx-0-GENE
Caption: indeed share mutations in key CRC-related genes (APC, KRAS, TP53, SMAD4, BRAF, and FAT4) (**Table S4**)  Mutational concordance between CRC and CLM pairs. All closely related CRC-CLM pairs in hierarchical clustering shared mutations in key CRC-related genes.(DOCX)  Click here for additional data file

Genes (13): ATR, BLM, EXO1, MLH1, POLD1, POLE, POLG, POLH, POLL, POLN, POLQ, RAD52, SLX4
Column: pone.0090459.s008.docx-0-Gene_Name
Caption: or more missense mutations in the DNA polymerase genes and DNA mismatch repair genes (**Table S3**)  Mutational status of DNA mismatch repair pathway genes and DNA polymerase genes in CRCs and CLMs.(DOCX)  Click here for additional data file

Genes (2167): AACS, AADACL2, AADACL3, AAMDC, AASDH, AASDHPPT, ABCA1, ABCA10, ABCA12, ABCA2, ABCA4, ABCA6, ABCA8, ABCC12, ABCC2, ABCC3, ABCC6, ABCE1, ABCG2, ABHD17A, ACAP2, ACBD4, ACCS, ACKR1, ACO2, ACOX2, ACP7, ACR, ACSM2A, ACSM2B, ACSM3, ACTG1, ACTR3C, ACTR8, ACVR1C, ACVRL1, ADAM15, ADAM2, ADAM23, ADAM29, ADAM33, ADAM8, ADAMTS16, ADAMTS18, ADAMTS2, ADAMTS5, ADAMTS8, ADAMTS9, ADAMTSL3, ADCY1, ADCY3, ADCY4, ADCY5, ADCY8, ADGRA1, ADGRB3, ADGRD1, ADGRE2, ADGRE5, ADGRG2, ADGRG4, ADH6, ADRA1A, AFAP1, AFG1L, AFP, AGAP1, AGAP3, AGAP5, AGAP6, AGO2, AGTR1, AICDA, AIM2, AK9, AKAP13, AKAP17A, AKAP3, AKAP7, AKAP9, AKNAD1, AKR1C4, AKR7L, ALDH1L2, ALDH6A1, ALDOA, ALK, ALKBH2, ALMS1, ALOX15B, ALPG, ALPK3, ALPP, AMACR, AMBN, AMPD2, AMY2A, ANAPC1, ANAPC5, ANAPC7, ANGEL1, ANGPTL5, ANK1, ANK2, ANK3, ANKH, ANKRD11, ANKRD17, ANKRD34B, ANKRD55, ANKS1A, ANKS3, ANKS6, ANO10, ANO4, ANO9, AOC1, AOX1, AP4B1, AP4E1, APC, APCDD1, APLP1, APOBEC3G, APOLD1, APOO, AQP12B, AQP4, AQP7, AQP8, AQP9, ARFIP2, ARHGAP10, ARHGAP17, ARHGAP20, ARHGAP21, ARHGAP24, ARHGAP30, ARHGAP33, ARHGDIB, ARHGEF10, ARHGEF10L, ARHGEF17, ARHGEF37, ARHGEF40, ARHGEF9, ARID1A, ARID3C, ARID4A, ARIH2, ARL10, ARL5B, ARL6IP4, ARMC3, ARRB2, ASAP1, ASB17, ASCC3, ASF1B, ASGR1, ASGR2, ASXL1, ATAD3A, ATF6B, ATG13, ATG2B, ATIC, ATP10A, ATP2C2, ATP6AP1, ATP6V0A4, ATP6V0D2, ATP6V1D, ATP8B4, ATP9B, ATR, ATRNL1, ATRX, ATXN3, ATXN7L1, AURKC, AVPR1B, B3GALT5, B4GALNT1, BAHD1, BAZ1A, BAZ2B, BBS1, BBS7, BCDIN3D, BCL10, BCL2L15, BCL9L, BCLAF1, BCOR, BDP1, BEND2, BEST1, BLM, BLTP2, BMP2K, BMP3, BMPER, BMPR1A, BNIP3L, BOC, BORCS7, BPI, BPIFA3, BPIFB3, BRAF, BRAT1, BRCA1, BRCA2, BRINP1, BRINP3, BRME1, BSDC1, BST1, BTK, BUB1B, C10orf90, C11orf65, C1QTNF2, C1QTNF5, C1orf122, C20orf96, C22orf23, C22orf39, C2CD4B, C5AR1, C5AR2, C5orf34, C6orf62, C6orf89, C7orf25, C8A, C8orf34, C9orf78, CABIN1, CABLES1, CACHD1, CACNA1F, CACNA2D1, CACNB3, CADM1, CALCOCO2, CALN1, CAMK1D, CAMK2B, CAMSAP3, CAMTA2, CAND1, CAPN10, CAPN12, CARM1, CARS1, CASC3, CASP5, CASP6, CAVIN2, CBARP, CBL, CBLC, CCDC102B, CCDC127, CCDC146, CCDC157, CCDC158, CCDC170, CCDC180, CCDC183, CCDC185, CCDC27, CCDC30, CCDC32, CCDC40, CCDC87, CCDC88B, CCDC90B, CCDC97, CCND1, CCNDBP1, CCNJL, CCP110, CCR9, CCSER2, CCT6A, CD163, CD180, CD1E, CD200R1, CD276, CD300LD, CD33, CD79A, CD93, CDAN1, CDC25A, CDC27, CDC37L1, CDCP2, CDH12, CDH20, CDH26, CDH5, CDH9, CDK13, CDK7, CDON, CDYL, CEACAM19, CEL, CELA1, CELF6, CELSR1, CELSR3, CENPE, CENPF, CEP112, CEP128, CEP135, CEP152, CEP43, CEP55, CEP76, CEP85L, CERKL, CES5A, CFAP20DC, CFAP251, CFAP410, CFAP44, CFAP47, CFAP54, CFAP65, CFAP70, CFAP95, CFHR2, CFI, CFL2, CFP, CGN, CGREF1, CH25H, CHAMP1, CHCHD10, CHD1, CHD2, CHD5, CHGB, CHID1, CHIT1, CHML, CHPF2, CHRDL1, CHRM1, CHRM2, CHRNA10, CHRNA9, CHRNB3, CHST13, CHST3, CHST8, CHST9, CHSY3, CIAO3, CIITA, CILP, CILP2, CIP2A, CIRSR, CKMT2, CLC, CLCN7, CLCNKB, CLDN19, CLEC12A, CLEC18C, CLEC1A, CLEC1B, CLEC4C, CLIP1, CLIP2, CLMN, CLN3, CLOCK, CLPTM1L, CLSTN2, CLSTN3, CLUL1, CLVS2, CMTR2, CNBD2, CNDP1, CNOT1, CNOT12, CNOT8, CNP, CNTLN, CNTN1, CNTN3, CNTNAP1, CNTNAP2, CNTNAP3, CNTNAP3B, COA3, COBL, COBLL1, COG5, COG8, COL12A1, COL15A1, COL27A1, COL4A1, COL4A3, COL4A4, COL5A3, COL6A1, COL6A2, COL6A3, COL9A2, COMMD10, COP1, COPS3, COPS6, COPS7B, COX4I2, CPAMD8, CPED1, CPLANE1, CPN1, CPNE4, CPNE9, CPOX, CPPED1, CPS1, CPT1C, CPXM1, CR2, CRBN, CREBZF, CREM, CRISP2, CRISPLD2, CRNKL1, CRY1, CRYL1, CSK, CSKMT, CSMD2, CST5, CSTF2T, CSTL1, CTBP2, CTLA4, CTNNAL1, CTNND2, CTPS2, CTSK, CTSS, CTU2, CUBN, CUL1, CUX2, CWF19L1, CX3CR1, CYLC2, CYP11B1, CYP17A1, CYP1A2, CYP21A2, CYP27A1, CYP2A13, CYP2A7, CYP2B6, CYP2D6, CYP2F1, DACT1, DAGLA, DCAF12L1, DCAF12L2, DCAF6, DCAF8L1, DCC, DCHS2, DCLK1, DCLK2, DCLRE1C, DCST1, DCTN1, DDI1, DDN, DDOST, DDX11, DDX24, DDX4, DDX49, DDX51, DDX54, DEGS1, DENND1A, DENND2A, DENND6A, DERL1, DGCR6L, DGCR8, DGLUCY, DHFR2, DHH, DHRS4L2, DHTKD1, DHX30, DHX8, DIAPH1, DICER1, DIDO1, DISP1, DKK1, DKK2, DKK3, DLC1, DMXL2, DNAAF1, DNAAF10, DNAAF4, DNAH2, DNAH3, DNAH5, DNAH7, DNAH9, DNAJC1, DNAJC21, DNAJC28, DNAJC3, DNAL4, DOK6, DPEP1, DPH2, DPP3, DPY19L1, DPY19L2, DPYD, DPYSL5, DQX1, DRAXIN, DRC12, DRC7, DSC1, DSC3, DSCAM, DSCAML1, DSCC1, DSG1, DSG4, DUOX1, DUS1L, DUSP7, DVL2, DYNC1LI2, DYSF, DZIP1, E2F3, E2F7, EBF3, ECD, ECE1, ECE2, EDC4, EDEM3, EDN1, EDNRB, EDRF1, EEF1B2, EEF2, EFCAB13, EFS, EGF, EGFLAM, EGR1, EHD1, EIF2AK3, EIF2B3, EIF2S3, EIF4B, ELF3, ELP4, EMB, EMC1, EMILIN2, EMSY, ENAM, ENKD1, ENO3, ENPEP, ENPP7, ENTR1, EPB41L3, EPG5, EPHA10, EPHA3, EPHA4, EPHB2, EPHB3, EPHB6, EPHX1, EPSTI1, EPX, ERBB3, ERF, ERICH1, ERICH3, ERMAP, ERMP1, ERVW-1, ESCO2, ESD, ESM1, ETAA1, ETV6, EVC2, EXO1, EXOC6, EXPH5, EZHIP, F13A1, F2, FAHD2A, FAIM2, FAM107B, FAM111B, FAM114A2, FAM117A, FAM117B, FAM133A, FAM153A, FAM209A, FAM209B, FAM3D, FAM47A, FAM47C, FAM53C, FAM90A1, FAM9A, FANCC, FANCD2, FANCG, FAT2, FAT4, FBLN1, FBN3, FBXO34, FBXO38, FBXO40, FBXO42, FBXO7, FBXW7, FBXW9, FCHO1, FCN3, FCRLA, FGA, FGF13, FGFRL1, FGL2, FHDC1, FIBIN, FIGN, FILIP1, FIP1L1, FLG, FLG2, FLNA, FLNC, FLRT2, FLT1, FLT4, FMN2, FMO2, FN1, FNDC3B, FNDC7, FNIP1, FOSB, FOXD4, FOXD4L1, FOXD4L5, FOXJ1, FOXK1, FOXS1, FPGT, FPR1, FRG1, FRG2B, FRMD6, FRMPD1, FRMPD4, FRY, FRYL, FSCB, FSIP1, FUBP3, FZD1, G3BP1, G6PC1, GABBR1, GABRR1, GALC, GALK1, GALNT15, GALNT16, GALNT5, GALNT7, GALNT8, GALNTL5, GALR1, GAPVD1, GAS7, GATA1, GATAD2A, GBP3, GBP5, GC, GCC2, GCFC2, GCNT4, GCOM1, GDA, GDF3, GDF9, GGA3, GGH, GGT1, GGT7, GH1, GIGYF2, GIN1, GJD4, GLB1L, GLDC, GLE1, GLI2, GLI3, GLIPR1L1, GLIS3, GLRA3, GLT6D1, GLT8D2, GMEB1, GMPR, GMPR2, GNAI3, GNRH2, GOLGA6C, GOLGA7, GOLGA8B, GOT1, GPATCH1, GPATCH2, GPCPD1, GPM6A, GPR142, GPR158, GPR17, GPR171, GPR174, GPR176, GPR37, GPR82, GPR87, GPRASP2, GPRC6A, GPRIN1, GPRIN2, GPRIN3, GPSM2, GPT2, GPX5, GRAMD1C, GRHL1, GRIA2, GRIK3, GRIN2A, GRK2, GRM2, GRN, GRP, GRXCR1, GSAP, GSDMB, GSDMC, GSTA5, GSTO1, GTF2B, GTF3C3, GUCY1A1, GUCY1A2, GUF1, GXYLT1, H1-6, H1-7, H1-8, H3C13, HADHA, HAND1, HAP1, HAPLN4, HAPSTR1, HARS1, HARS2, HAUS1, HAX1, HCAR3, HCFC1, HCN4, HECW1, HERC2, HES6, HEXB, HGF, HHAT, HHIPL2, HIP1, HIVEP3, HK2, HLA-A, HLA-B, HLA-C, HLA-DMA, HLA-DMB, HLA-DPA1, HLA-DQA2, HLA-DQB1, HLA-DRB5, HLA-G, HLTF, HMBOX1, HMBS, HMCN1, HMMR, HNMT, HOGA1, HORMAD1, HOXB2, HOXC10, HOXD3, HOXD8, HPS5, HPX, HRG, HRH2, HRNR, HS2ST1, HS3ST5, HSD11B2, HSPA12A, HSPA4L, HSPG2, HTATSF1, HTR2C, HTR3C, HTR3D, HUWE1, HYDIN, ICAM5, ICE2, IDNK, IFI44L, IFT122, IFT54, IGDCC4, IGFN1, IGLL1, IGSF10, IGSF21, IGSF5, IKBKB, IL16, IL17RB, IL17RE, IL31, IL31RA, IL37, IL4R, IL7R, IL9R, ILDR1, INHBE, INO80, INPP5F, INSC, INSRR, INTS11, INTS12, INTS4, INTS8, IP6K1, IPO13, IPO4, IPO5, IPPK, IQCB1, IQGAP2, IRF2, ISG20, IST1, ITGA1, ITGA2B, ITGA5, ITGA9, ITGAE, ITGAL, ITGAV, ITIH4, ITIH5, ITPA, ITPRIP, ITSN1, IZUMO4, JAM3, JHY, JMJD1C, JMJD7, JPT2, JUNB, KANK1, KATNA1, KATNIP, KBTBD3, KCNA5, KCNA6, KCNAB1, KCNB1, KCNB2, KCNC3, KCND2, KCNH1, KCNH2, KCNJ11, KCNJ12, KCNJ13, KCNJ5, KCNJ9, KCNK1, KCNQ1, KCNQ2, KCNQ5, KCTD13, KCTD8, KDM2B, KDM3B, KDM4B, KDM5A, KDR, KHDC1, KIAA0319L, KIAA0408, KIDINS220, KIF12, KIF1B, KIF21B, KIF27, KIR2DL1, KIR2DL3, KIR3DL2, KIR3DL3, KLF1, KLF12, KLF17, KLF3, KLHL11, KLHL36, KLHL6, KMT2C, KMT5A, KNL1, KRAS, KRT14, KRT24, KRT26, KRT27, KRT31, KRT32, KRT33B, KRT38, KRT75, KRTAP1-1, KRTAP1-3, KRTAP10-2, KRTAP10-4, KRTAP13-4, KRTAP5-1, KRTAP5-10, KRTAP5-3, KRTAP5-7, KRTAP5-8, KRTAP9-2, KRTAP9-8, KTI12, L3MBTL4, LAIR1, LAMA2, LAMP1, LARGE1, LARP4B, LCAT, LCE2B, LCP1, LCT, LDB3, LEMD3, LENG1, LGALS14, LGALS2, LGMN, LHPP, LIAT1, LIFR, LIG1, LILRB4, LIMD1, LIMK2, LIMS1, LINGO4, LIX1, LMAN1, LMX1B, LNX2, LONRF1, LPA, LPAR2, LPAR4, LPCAT4, LPIN3, LPL, LRFN2, LRFN3, LRGUK, LRMDA, LRP1, LRP1B, LRP2, LRP3, LRP4, LRP5, LRRC23, LRRC37B, LRRC4B, LRRC55, LRRIQ1, LRRK2, LRRN4, LSM5, LTA4H, LTBR, LTN1, LUC7L, LVRN, LY6G6F, LY75-CD302, LYSMD4, LZTS1, LZTS2, LZTS3, MAB21L4, MACC1, MACF1, MACROD2, MAGEC2, MAGEC3, MAGI2, MAGI3, MAL, MALL, MAN1C1, MANBA, MANSC1, MAP1A, MAP1B, MAP1LC3A, MAP2K3, MAP2K7, MAP7, MAPK13, MAPKBP1, MAPT, MARF1, MARK1, MASTL, MATK, MATN1, MAX, MBD1, MBD3L3, MBLAC1, MBNL1, MBP, MC5R, MCF2L2, MCHR1, MCM10, MCPH1, MCUR1, MDC1, ME3, MECOM, MED12L, MED13, MED25, MEF2D, MEGF10, MEIS2, MESP1, MET, METTL1, MFAP2, MFAP4, MFHAS1, MICAL2, MICALL1, MICU3, MID2, MIGA1, MIGA2, MIMS1, MIOS, MIX23, MKI67, MKKS, MLH1, MLIP, MLKL, MLLT3, MLX, MMP10, MMP16, MMP27, MMRN1, MNT, MOK, MON1B, MORN4, MOSPD1, MOSPD2, MOV10L1, MPHOSPH10, MPST, MRC2, MRGPRX2, MRPL55, MRPL57, MRPS16, MRPS34, MSC, MSGN1, MSR1, MTA2, MTFR2, MTMR11, MTMR6, MTOR, MTUS1, MUC13, MUC17, MUL1, MVB12A, MVP, MYF6, MYH1, MYH10, MYH3, MYL1, MYLK, MYLK3, MYO15A, MYO1C, MYO1F, MYO3A, MYO5C, MYOCD, MYOM3, MYSM1, NAA15, NAA25, NAA38, NAALAD2, NACA2, NADK, NALCN, NBAS, NBEAL1, NCAN, NCAPH2, NCKAP1L, NCOA6, NDRG1, NDST2, NDST4, NDUFS2, NEBL, NECTIN3, NEFM, NEK7, NEO1, NES, NEURL4, NEUROD6, NFASC, NFATC2, NFATC2IP, NGDN, NHSL2, NIBAN3, NID2, NIN, NINL, NIPSNAP3A, NKX3-2, NLGN4X, NLRC5, NLRP10, NLRP11, NME5, NMNAT1, NMRAL1, NMS, NOC3L, NOD1, NOD2, NOTCH2, NOXA1, NPC1, NPC1L1, NPFF, NPHS1, NPIPA1, NPIPA2, NPIPA5, NPIPB11, NPIPB4, NPM3, NPPB, NPR2, NPY4R, NQO1, NR1D2, NR2C1, NR3C2, NRAP, NRCAM, NRG1, NT5DC2, NTAQ1, NTN3, NTNG1, NTNG2, NUAK1, NUDT11, NUDT6, NUMA1, NUP188, NUP210L, NUP214, NUP62, NUP98, NUPR1, NUTM2D, NUTM2G, NVL, OAS2, OAT, ODAPH, ODF4, OFD1, OGFOD3, OPRL1, OPTC, OR10AD1, OR10G4, OR10G7, OR10G8, OR10G9, OR10H1, OR10H2, OR10J1, OR10P1, OR14A16, OR14C36, OR1A2, OR1C1, OR2AG2, OR2B11, OR2G6, OR2T27, OR2T34, OR2T4, OR4C13, OR4C15, OR4C3, OR4D1, OR4D11, OR4E2, OR4F21, OR4F5, OR4M2B, OR4N2, OR4N4, OR4N5, OR4P4, OR51A7, OR51B6, OR51F2, OR51I1, OR52B6, OR52K1, OR52M1, OR5AS1, OR5AU1, OR5B17, OR5B2, OR5B3, OR5D14, OR5D16, OR5D18, OR5H6, OR5K3, OR5T2, OR6C3, OR6C76, OR6T1, OR7D2, OR8D4, OR8H2, OR8H3, OR8J3, OR8K1, OR9G4, OR9I1, ORMDL1, OSBPL6, OSBPL9, OSCP1, OSTF1, OTUB1, OVGP1, OXNAD1, P2RX5, P2RX7, P2RY6, P3H2, P4HTM, PABPC1, PABPC4, PACSIN1, PAFAH2, PALB2, PARD3, PARP4, PARP9, PARPBP, PASK, PAX1, PAX2, PBK, PBRM1, PBXIP1, PCARE, PCDH10, PCDH11X, PCDH12, PCDH15, PCDHA5, PCDHA6, PCDHA7, PCDHA8, PCDHA9, PCDHAC2, PCDHB1, PCDHB11, PCDHB12, PCDHB14, PCDHB4, PCDHB5, PCDHB6, PCDHB7, PCDHGA1, PCDHGA12, PCID2, PCSK1, PCSK7, PDCD6IP, PDE1A, PDE4DIP, PDE6A, PDE9A, PDGFRB, PDHA2, PDIA5, PDIA6, PDLIM3, PDLIM7, PDXP, PDZD2, PDZRN3, PDZRN4, PEDS1, PENK, PES1, PFAS, PFKL, PGD, PGGHG, PGK2, PGLYRP2, PHACTR2, PHF21A, PHF24, PHF3, PHKA2, PHLPP2, PHYHD1, PI4KB, PIBF1, PICK1, PIGG, PIGQ, PIGR, PIK3C2A, PIK3CG, PIK3R1, PINK1, PIP5K1A, PIWIL2, PKD1L1, PKHD1, PKP4, PLA2G6, PLAAT5, PLB1, PLCB3, PLEC, PLEKHA4, PLEKHA7, PLEKHG1, PLEKHG3, PLEKHG4, PLEKHG4B, PLIN1, PLPPR1, PLPPR4, PLXDC1, PLXNA1, PLXNA2, PLXNA4, PLXNC1, PNKP, PNMT, PNPLA1, PNPLA7, POC1B, POFUT2, POFUT3, POGZ, POLA1, POLE, POLG, POLH, POLL, POLN, POLQ, POLR2A, POLR2I, POLR3B, POM121, PON1, POTEG, POTEH, POTEJ, PPAN, PPAN-P2RY11, PPFIA1, PPID, PPIG, PPIL2, PPIP5K2, PPL, PPP1R10, PPP1R14D, PPP1R15B, PPP1R17, PPP1R2, PPP1R3A, PPP2CB, PPRC1, PPWD1, PRAMEF1, PRAMEF10, PRAMEF17, PRAMEF2, PRB2, PRDM1, PRDM10, PRDM12, PRDM7, PRDM8, PRDM9, PRF1, PRG3, PRG4, PRH1, PRICKLE2, PRIMPOL, PRKCE, PRKCQ, PRKG1, PRKG2, PRKN, PRLR, PRMT7, PROKR1, PRPF40B, PRPF8, PRPSAP1, PRR16, PRR19, PRR30, PRSS1, PRSS3, PRSS54, PRSS58, PRTN3, PSD, PSG1, PSG2, PSG5, PSG6, PSKH2, PSMB1, PSMC4, PSMD1, PSMD13, PSORS1C1, PSPC1, PSTPIP2, PTCHD3, PTPDC1, PTPN22, PTPN23, PTPN5, PTPN7, PTPRA, PTPRH, PTPRK, PTPRN2, PTPRO, PTPRT, PTS, PUS7L, PVRIG, PYGB, PYGO1, PZP, QPCT, QRFPR, R3HDM1, RAB19, RAB37, RACGAP1, RAD52, RAD54B, RAET1G, RAI14, RALGDS, RALGPS1, RAMP3, RANBP17, RAPGEF6, RASA3, RASGRF1, RASGRF2, RB1, RBBP6, RBCK1, RBFOX1, RBM19, RBM42, RBM6, RBMX, RBMXL1, RCOR1, RCVRN, RECK, REDIC1, REEP4, RELCH, RELN, RERG, RESF1, REST, RETREG1, RETSAT, REV3L, RFC1, RFWD3, RFX4, RFX6, RGPD3, RGPD4, RGPD8, RGS7BP, RGS8, RHBDF1, RHBG, RHO, RHOBTB1, RIBC2, RIMS2, RIN3, RIPOR3, RIT2, RLF, RNF123, RNF146, RNF19B, RNF213, RNF31, RNLS, ROBO4, ROCK1, ROCK2, ROGDI, ROR2, ROS1, RP1, RP1L1, RPAP1, RPE65, RPGRIP1L, RPH3A, RPH3AL, RPIA, RPRD1B, RPS27L, RPS6KA2, RPS6KA4, RPS6KA6, RPS6KC1, RRBP1, RRP1B, RTKN2, RTN4, RUSC1, RUSC2, RUSF1, RYR1, S100A5, S100A7A, S100G, SAA1, SACK1B, SACK1D, SACK1G, SACK1H, SACM1L, SAFB2, SALL2, SAMD15, SAMD9L, SAP130, SASH1, SAT2, SAXO6, SCAMP3, SCAND3, SCEL, SCFD2, SCML4, SCN10A, SCN2A, SCNN1G, SCRN3, SDC2, SDCBP2, SDE2, SDK1, SEC14L3, SEC23B, SELE, SEMA3A, SEMA6D, SEMG1, SEPTIN10, SERPINB10, SERPINE2, SETBP1, SETD2, SFT2D1, SGIP1, SH2B1, SH2D4A, SH3BP4, SH3PXD2A, SHLD1, SHLD2, SI, SIDT1, SIDT2, SIGLEC10, SIGLEC6, SIGLEC8, SIM1, SIRAL2, SLC10A5, SLC11A1, SLC12A5, SLC13A2, SLC14A2, SLC15A1, SLC15A4, SLC16A2, SLC18A1, SLC1A6, SLC22A12, SLC22A17, SLC22A2, SLC22A7, SLC22A9, SLC24A4, SLC25A24, SLC25A5, SLC26A1, SLC26A4, SLC27A3, SLC27A5, SLC28A1, SLC2A1, SLC2A14, SLC2A9, SLC35D4, SLC35F2, SLC35F3, SLC35F5, SLC35G4, SLC35G5, SLC36A2, SLC37A3, SLC41A1, SLC45A1, SLC45A2, SLC45A3, SLC45A4, SLC4A3, SLC66A2, SLC67A2, SLC6A16, SLC7A14, SLC8A1, SLC9A4, SLC9B1, SLCO4A1, SLCO6A1, SLF2, SLFN11, SLIT1, SLIT2, SLITRK1, SLITRK5, SLX4, SMAD2, SMAD4, SMARCAL1, SMARCC2, SMC1A, SMC1B, SMC2, SMIM15, SMYD4, SMYD5, SNAPC5, SNIP1, SOAT2, SOD1, SORBS1, SORCS1, SOX9, SP1, SP110, SP3, SPAG1, SPARCL1, SPATA19, SPATA22, SPATA31A6, SPATA31G1, SPATA4, SPATA6, SPDYE1, SPEM1, SPG11, SPHKAP, SPINK5, SPOCK1, SPPL2C, SPRYD4, SPTA1, SPTBN1, SPTLC3, SRA1, SRD5A1, SREBF2, SRRM1, SRRM2, SSBP3, ST14, ST18, ST3GAL4, STAB1, STAB2, STAP1, STARD3, STAT5B, STC2, STIP1, STK36, STK38L, STK4, STMN4, STRN3, STRN4, STX1B, STXBP3, SUGP2, SULF2, SVIL, SVOPL, SWT1, SYCE1, SYCP2, SYDE1, SYNE1, SYNE2, SYTL2, TADA3, TAF2, TAF9B, TANC1, TAOK3, TAS1R3, TAS2R19, TAS2R20, TAS2R41, TASOR2, TATDN1, TATDN2, TBC1D2, TBC1D21, TBC1D26, TBC1D31, TBC1D32, TBCK, TBK1, TBPL2, TBR1, TBX21, TBX3, TBXT, TCEAL8, TCF7L2, TCHH, TCN1, TCP11, TDRD1, TDRD5, TDRD7, TECRL, TEK, TENM1, TET1, TEX2, TEX26, TFAP2B, TFAP2C, TFPI2, TFR2, TFRC, TG, TGFBR3, TGM4, TGM5, TGM6, THBS1, THBS4, TIMM23B, TIMMDC1, TJP2, TKTL2, TLE4, TLK2, TLL2, TLN2, TLR3, TLR5, TLR8, TLR9, TM4SF20, TMA16, TMCO6, TMEM107, TMEM119, TMEM132E, TMEM156, TMEM230, TMEM255A, TMEM33, TMEM45B, TMEM47, TMEM52, TMEM63B, TMEM74, TMEM9, TMOD2, TMPRSS11A, TMPRSS3, TMPRSS6, TMPRSS9, TMTC1, TMTC2, TMTC4, TNC, TNFAIP2, TNFRSF10A, TNFRSF10B, TNFRSF10C, TNFSF11, TNKS, TNN, TNNI3K, TNRC6A, TOE1, TOM1L2, TP53, TPCN1, TPRG1, TPSAB1, TPSD1, TRAF7, TRAK2, TRHDE, TRIM11, TRIM15, TRIM33, TRIM39, TRIM49, TRIM5, TRIM55, TRIM56, TRIM69, TRIM7, TRIML2, TRMT2A, TRPC1, TRPC3, TRPC4AP, TRPC5, TRPM8, TRPS1, TRPV2, TRPV3, TRPV5, TSC2, TSEN2, TSHZ2, TSNARE1, TSPAN11, TSPAN16, TSPYL5, TSSK3, TSTD2, TTBK2, TTC21B, TTC3, TTC7B, TTLL2, TTLL3, TTLL7, TTN, TTPAL, TTYH2, TUB, TUBD1, TUBGCP6, TULP1, TULP2, TUSC3, TUT4, TXNDC16, TYR, TYW1, UBA1, UBA6, UBAP1, UBAP2, UBASH3A, UBASH3B, UBE2E3, UBE2O, UBL4A, UBN1, UBOX5, UBQLNL, UBR5, UCK2, UCP1, UCP2, UFSP2, UGGT1, UGT1A6, UGT2B11, UGT2B28, UGT3A1, ULK1, ULK2, ULK4, UNC13B, UNC45B, UNC5C, UPK1A, UPP2, URB2, USH2A, USP15, USP17L18, USP17L22, USP18, USP28, USP32, USP45, USP48, USP49, USP5, USP53, USP6, VCAN, VCX3B, VEGFA, VEPH1, VIL1, VIT, VMP1, VPS13C, VPS16, VPS41, VPS51, VSIG4, VWA8, VWCE, WAS, WASF3, WASHC2A, WDFY1, WDR35, WDR36, WDR47, WDR64, WDR7, WDR83, WDR90, WDSUB1, WFIKKN2, WHR1, WRAP53, WSCD2, WTAP, WWC1, WWC3, XDH, XIRP2, XKR3, XPO6, XRCC4, ZAP70, ZBBX, ZBTB11, ZBTB32, ZBTB45, ZBTB48, ZBTB7B, ZC3H7B, ZCCHC12, ZEB2, ZFAND4, ZFC3H1, ZFP3, ZFP91, ZFYVE16, ZFYVE27, ZFYVE9, ZGPAT, ZHX2, ZHX3, ZIC1, ZKSCAN2, ZKSCAN7, ZMPSTE24, ZMYM1, ZMYM3, ZMYM4, ZNF107, ZNF112, ZNF133, ZNF140, ZNF141, ZNF160, ZNF17, ZNF177, ZNF202, ZNF217, ZNF230, ZNF232, ZNF24, ZNF25, ZNF264, ZNF266, ZNF287, ZNF319, ZNF33A, ZNF343, ZNF395, ZNF416, ZNF423, ZNF436, ZNF451, ZNF460, ZNF468, ZNF474, ZNF479, ZNF510, ZNF518B, ZNF521, ZNF528, ZNF532, ZNF536, ZNF550, ZNF560, ZNF564, ZNF573, ZNF611, ZNF615, ZNF649, ZNF652, ZNF667, ZNF676, ZNF692, ZNF705A, ZNF709, ZNF71, ZNF77, ZNF782, ZNF79, ZNF804A, ZNF830, ZP4, ZSCAN16, ZSCAN30, ZUP1, ZXDA, ZZEF1
Column: pone.0090459.s010.xlsx-Table_S5-GENE
Caption: had at least 1 non-synonymous, splicing, or frameshift mutation in the CRCs or CLMs (**Table S5**)  Mutations and mutated genes in the CRCs and CLMs (the table is provided as excel files).(XLSX)  Click here for additional data file

Paper: PMC3944022
